Paper: PMC9631646
Source: Rummagene, which extracts columns of genes from supplementary tables. Genes are given as human symbols even where the study used another organism, and not in the table's order.

Column: advancesADV2022007250-suppl3.xlsx-Focused_library_targets-targets_human; advancesADV2022007250-suppl6.xlsx-A_FS_Survival-markers; advancesADV2022007250-suppl6.xlsx-B_Survival_Summary-humanSymbol
Caption: Click here for additional data file
Genes (981): TBL3 TARDBP KDM6A MIF ABCD3 TNFRSF11A TAF2 COQ5 RBM27 UFM1 STRAP POP4 BOP1 ARID3B MS4A1 NDNF PRKAR1A BRD2 POLG ISY1-RAB43 ZYX FKBPL VIRMA CTSG KIF18A FNTB NGB NPY SRP68 DNAAF10 GLG1 MYB MRPL34 RUBCNL MRPL28 WDR75 LIPT2 POLR2M FUT8 TREM2 MAU2 ADRB3 RWDD2A HDGFL3 UBE2L3 PTPMT1 INPP5B SMC6 DNAJB6 FDX2 INPP5E TUFM CCDC126 CYTH1 MRPL4 RDX PUS7 ZFP28 DLD ROMO1 UPF1 TACSTD2 GLTPD2 RRS1 ERC2 RHBDD2 ACACA LETM1 UBE2J2 SEC63 VPS52 SUMO3 UBE2K SNIP1 SS18 NEUROD2 MEN1 SLC38A1 SCAP ADAMTS9 RBM28 ITGB1 SP1 EIF4B KAT8 TMEM100 CMIP PCGF1 PLCL1 ACER1 TPST2 UBL5 EIF2AK2 RRP7A SPAG16 SLC25A3 ZNF12 PGAM1 POLR1F NEK2 GINS3 UROS TRIM33 ZNF706 MOB4 TIPRL CRAMP1 VPS35 EXOSC8 EEFSEC PDCD11 PGM3 PDK3 THAP12 LIPT1 AKT1 SUMO2 WDR5 MRPL22 BRD1 ELP3 TMEM196 DNMT1 TTC14 NAMPT ULK3 HSCB PLCB3 TEFM COL6A6 ANKRD49 SSBP4 TTBK1 TMEM88 TMEM64 MYL9 RFT1 SIX4 TPRKB MED8 WDR82 RPUSD4 EIF5 ARL8B ALDH1A2 DYNLRB1 TRIM28 ACO2 ECD GABPB1 SLC44A1 NUBPL TOMM40 HOXC8 FERMT3 DDX60 NOL7 MANBA PPP1R3D DTL MYBPC3 DNAJC13 FH WDR43 DDC MTCH1 CDK12 SLC19A1 JKAMP ITGB1BP1 HTR1F EIF2B1 DUT BAG6 INTS8 NOL11 CTCF RER1 MTX2 ANLN MBD4 GNG10 NAPA CAMK4 HOXB13 INTS14 PHC2 ZZZ3 THG1L LRR1 SSU72 PRC1 NCAPH2 RC3H1 STK11 UBE3D ARHGEF18 MMP25 PABPC1 CAD FECH NOP10 POMP BRD3 CEP120 ARAP2 ARID1A COPS7A KCMF1 NR2F2 BAP1 MED17 TAX1BP1 CTPS1 PFDN5 DSCC1 OXSR1 GUK1 BCR HMGCS1 CPSF4 ENY2 FANCB ZNHIT6 CXXC4 SMC4 GJB3 PITPNA ERBIN TFRC MRPS21 TPI1 WDR73 DHPS PLXDC1 CRYL1 UFD1 DDX31 MCTS1 CSNK2A1 SUGP2 BTF3 RAI1 CORO1B G6PD ARPC2 BRPF1 PBRM1 TCP1 PLG RHOA PPWD1 ADIPOR2 PIK3CG SLC7A1 WNT2B COASY MEPCE ISCA2 ELOF1 ELP2 WDR33 TAP1 CALY TAF1D MAPKAP1 SOX9 FDX1 IDI1 ANXA3 MRPS34 ZNF407 COQ8B FLII MED4 ZMYND8 DKK1 KLHL11 SLC9A1 MRPL37 PTGIS PMVK PRMT5 MEF2C DYRK1A IBA57 COG7 CCL24 RPL7L1 WDR48 KDM4A ANKRD11 MAPK6 PELO ASCC2 BOD1L1 ALDOA DDX41 FOXD1 TRAPPC3 PTPN23 EIF2B5 SEPSECS BRSK1 FAM50A FKBP1A DDX6 E4F1 ANKRD40 HNRNPA0 MRPS24 ATE1 SLC5A6 ABT1 PTPA HAPSTR1 DPH1 TSPAN2 IPO11 MRPS28 COX19 FTCD MFSD8 ATP6AP2 DNAJC8 DHX33 LDHA EP400 ELP6 TLN1 PGK2 BNIP1 WDR24 MED24 CAMLG MTR MRPL14 JAK2 KIT PTPN11 GPKOW HINFP ADSL NCAPD2 ACTR2 TYW2 MRPL38 MRPS12 LEPROT WNK1 FOXRED1 GABPA PLAC8 PPP4C TTC27 TRIP4 CCDC148 BACC1 COMMD3-BMI1 EIF3H LYSMD4 DHRSX RPIA UROD CDK5RAP3 HUWE1 HOXA9 ADAT3 PTGFR SPATA3 TRIM37 MOCS3 DOCK1 EIF1AD LGALS8 NAA25 C1orf116 F3 NRSN2 BCCIP UBA2 MECP2 RSL1D1 VMP1 WDR74 MALL WDR1 FXYD5 KIF4A UBP1 KCNJ1 UBE2Z USP7 SLC10A7 HSPA4 GOT2 URM1 DDX10 DMAP1 MPHOSPH8 TTC21A CSNK1A1 SRM MRPL27 ACTL6A SLC25A5 UTP23 RABIF ROCK2 PRELID3B DPYSL3 IPMK CRLS1 ASXL2 METAP1 VPS13D ANKRD52 SLC2A1 METTL1 PCIF1 SLC3A2 NXT1 WDR25 CST6 ARPC4 RAB10 MAST1 SREK1 FZD8 PSMG3 DNAJC21 SCO2 RIOK2 MDH2 SOX8 IL4 KTI12 SPTLC2 TXN2 GANAB TMA16 PBX4 STAT5A TAS2R60 VPS29 SNAP23 MRPS18B CSNK2B HDAC3 RUNX1 THOC7 NRBP1 RPF1 TMEM97 CENATAC AFG2B PPOX DBR1 SDR16C5 MYO9B SMG5 CDS2 CAMK1D SFMBT2 TMEM219 DHX36 MRPS26 BAZ1B NIPBL ALG8 PMP2 KCTD13 SLC7A11 ARSJ QRSL1 SPSB4 SCUBE2 PES1 PFDN1 LRRC63 GNL3L MTX1 IKZF1 MRPL35 SBDS KDM3B MRPL43 VPS25 ATP7A TTLL1 RAPGEF6 DOCK5 KDM2A ABCE1 SLC20A1 WNT1 ECSIT GOLGA7B LPCAT3 CFLAR SNF8 FITM1 ARMC7 GRPEL1 CTSS ARID3A FCER1G FCF1 DOT1L MRPL15 PRKCE PALM2AKAP2 PPIL2 YJU2B MVK SERF2 ZNF296 CDC73 TRAPPC4 DCPS GTPBP4 GUCY2F RACGAP1 MRPS33 MAPK8IP3 DDO EXOSC5 FZD1 PET117 TAP2 ALG14 CD47 GALE YBX1 UTP15 KANSL3 VBP1 FBXW7 ARHGAP36 SUGT1 ATXN10 ELP5 NUBP2 SEC61B FNTA PHACTR1 POLR1G ZNF25 DRD4 FMO5 BCS1L ELOVL5 ADAMTS4 RFK METAP2 MGAT1 EXOSC7 TNF VDAC2 MED13L INTS11 EXOC5 PDCL FLI1 GEMIN7 TOMM70 SIK3 ZBTB11 UTP4 BTBD6 MOGS PYROXD1 TOP3A RAP1GDS1 PPP1R8 TBCB RCL1 CINP CLINT1 MECR TIPIN MRPS18A ZCCHC9 NOP9 FANCC TRAPPC11 TXNL4B COQ4 ACADM TRIT1 SLC39A7 MEIS2 SEC31A TOR1A COQ3 MRPL39 NUBP1 CAND1 DDOST TAF6L EPHA5 PRMT3 PDE1A MRPS7 CCDC22 ALAD SEC62 IRX6 BZW1 BAIAP3 ZNF184 TSR1 DNAJC11 METTL14 POLD3 RNF19B EGFLAM SPEF1 SUV39H1 XRCC4 PGK1 UBE2D3 PDIA2 NHEJ1 DNAJB11 BPTF JARID2 FBRS VPS72 NSMCE4A GUCA1A PLK2 SACM1L PAICS CDIPT ITPK1 KCNK18 HSD17B10 PNO1 MDN1 RHOG EFR3A TIMM21 USP16 CEP55 GLRX5 SERTM1 FAR2 DDX54 GPR180 GRB2 CPA5 MRPS10 MGAT2 NOP58 POP1 ROCK1 PSMG1 FURIN CAPZB RGS4 HAUS1 PCNP PEX19 PAK1IP1 USF2 PRORP TAPBP WIPF1 SLC35B1 SNX12 THOC5 EMG1 ATPAF2 FASTKD5 PPIL4 SLC44A4 SYS1 RNF138 NSUN4 RBM18 HIC2 RPP40 MRPL52 GART SPATA31G1 RYR3 RBMX2 SLC16A5 HSPA5 TIMMDC1 GSR PPM1D PPCDC EPC2 PIK3R4 SNUPN MICOS10 BLOC1S1 LZTS1 DOK5 SVEP1 SAP130 COPB2 IDH2 DDX59 PPAN HSPA14 NAA30 DCLK3 LAS1L LTO1 ADNP2 GNAI2 SMCHD1 ANKRD17 DDX24 DLST AMZ2 TMEM68 CENPC EIF2B2 DDX20 DHDDS ILK KRAS PLCL2 NSD1 MON2 STX1A TECPR1 MRPS30 CSF3R STX5 MBTD1 NIP7 ATP9A PDPK1 TPT1 PIRT ZNF567 B4GALT1 TSFM B2M MRPL44 WDR83 JPT1 SLC25A19 GNAI3 TOE1 GNB1L KDM2B MYH9 KCNA4 ATP11B RNASEK DAXX AAMP DUSP12 ITGAM WDR4 CCDC85B CHMP5 TRMT5 RGS3 NRAS VPS11 RPE NUDT19 C1orf35 TOP2A PRR12 TMEM208 TSEN2 DMAC2 PIAS1 ILF3 CTDSP1 HECTD1 DHRS7B RLIM INTS15 IRF2BP2 PRDM4 PGGT1B WDR59 MRPS35 BYSL ETS1 ITGA9 NPFFR2 FAM241B APOBEC3B GCLC PPP6C KIAA2013 DIS3 ZBTB35 BIRC6 PFN1 PNPT1 MRPL51 RCC1L MTIF2 GNG11 TRMT112 TASP1 NTRK1 EMC4 GRID2IP UMPS TTI2 CD207 MALT1 TOMM7 SLC31A1 PPAT ASH2L PAM16 BRD8 TUBG2 GTF2H5 STK35 HYPK DDX21 PPP1CB GASK1B DSCAM ADAMTS8 TROAP BCL6B DNAJC17 XRCC1 PGAP4 WASHC5 NOL9 KDSR CXCR1 STAT3 SMARCAL1 ING5 MRPL41 STAT5B WAC NSA2 NHSL3 CAPG TTI1 SCO1 CRCP ARIH2 SLC26A9 DCAF7 MCL1 RTEL1 RPP21 GGH DNLZ PTGS2 MIMS2 IFRD2 UBXN7 TLE3 RRAGA MCAT GFM1 UFC1 PPCS TRMU NOL10 CBFB MRPS25 SPATS2 APOA5 PTPRC MTRF1L PDIA6 GPN3 GPT2 NCOA2 PTGER2 NCKAP1L TMEM41B NFKBIL1 RPRM LONP1 GLS WNT5B MTREX TBCD RPN1 CDK13 RAD51 DSTN RPTOR BRAP C17orf100 CXCR4 ACAP3 MRPL21 UGGT1 CC2D2A AOPEP CUL2 NADK MRGBP SRRD ULK4 FDPS PDSS2 ZBTB1 TUT1 KLF5 USO1 AGPS STK17B MEAF6 GRM4 ERAL1 ZEB2 RGS5 MRPL20 GLT6D1 PEDS1 ODF2 TSR2 TELO2 MRE11 MEF2D GTF3C6 MRPL46 CARM1 GRWD1 UXT CIAO2B EXOSC2 MRPL36 SEZ6L2 ATP1B3 DNAJA2 DPH5 KRR1 MTO1 FADD ADAT2 HAUS4 ERI1 PATZ1 PDAP1 CCT5 ZMYND19 PBX2 EIF3M ALDH4A1 C9orf72 ITGA4 FNIP1 CPOX PDS5A LCP1 SURF6 EHMT2 PDXK MESD KDM1A CACNB3 ARHGDIB CHP1 INSIG1 TAMM41 CCDC137 POC1B ALG11 LMCD1 TNPO1 QRFP CLOCK ISCA1 PPP1R10 UBE2F DGLUCY
